Paper: PMC2657162
Source: Rummagene, which extracts columns of genes from supplementary tables. Genes are given as human symbols even where the study used another organism, and not in the table's order.

Column: 1755-8794-2-12-S1.xls-Primers_for_validation-Unnamed_1
Caption: validated that were of particular physiological significance, either differentiating GWI cases from controls at T**1**  Additional file 1Primers and probes sequences used for gene expression validation by real-time PCR. When available primer/probe sequences were used from the RTPrimerDB [19]. Italicized probes were designed using Primer Express software (v2.0). Where ever possible assays were used that crossed splice junctions. Probes were 5' labeled with 6-carboxyfluorescein (FAM) and 3' labeled with MGB non-fluorescent quencher  Click here for file
Genes (13): GZMB, KLRK1, PRF1, MYC, GAPDH, ZBTB16, PIK3CA, PGK1, FASLG, KLRC4, NCAM1, PTGDR, KLRD1

Column: 1755-8794-2-12-S3.xls-NK_cell_subset_QTA_gene_list-Gene_Symbol
Caption: identified as being correlated to NK cell subset numbers (Spearman's rank correlation coefficients > 0.4**3**)  Additional file 3List of genes that correlated with the NK and B cell subsets in the QTA. The data provided represent the two gene lists derived from the correlation analysis of the gene expression normalized signal against the natural killer and B-cell numbers respectively  Click here for file
Genes (100): B4GALT6, NKG7, CX3CR1, NCALD, PRKCQ, TOP1MT, PYHIN1, SH2D2A, KLRD1, MCTP2, GZMA, SIGLEC7, ANKRD55, KCTD10, IL2RB, KLRK1, NR6A1, CD247, AGK, FCRLB, ADGRG1, STARD3NL, FGFBP2, GNG2, KLRB1, PDE4A, PRF1, IGF2R, CCL4, FEZ1, TBC1D31, CHST12, NCOA1, CTBP2, CD160, RHOBTB3, PDGFD, SLC1A7, LATS2, AKR1C3, GNLY, SPON2, TBX21, IGFBP7, PTGDR, KIR3DL2, HOXB3, CD244, GNPTAB, RGS3, UAP1, CACNA2D2, SH2D1B, ELOVL6, PTPN4, GFOD1, MYC, ARK2C, TOX, SLAMF7, FBLN5, S1PR5, B3GNT7, C19orf12, ZBTB16, PALLD, B4GALT1, PTGDS, POFUT4, KLRF1, GALC, B3GAT1, OSBPL5, MLC1, TFDP2, HEG1, KIR3DL1, FCGR3B, C1orf21, CHST2, FOSL2, TRA, HOPX, GSK3B, YPEL1, PRSS23, TLE1, TKTL1, CLIC3, CD38, GZMB, BNC2, AQP3, TSPOAP1, NCR3, ZNF600, MATK, NCAM1, CYRIB, TPST2

Column: 1755-8794-2-12-S3.xls-B_cell_QTA_gene_list-Gene_Symbol
Genes (16): TCL1A, FCRL5, VPREB3, CD24, TMEM176B, IRF1, CTLA4, PDCD6, PNOC, TMEM176A, PSPH, STAP1, CD72, FCRLA, RUNX1, BCL11A

Column: 1755-8794-2-12-S4.xls-Log_Ratio_and_FC-Gene_Symbol; 1755-8794-2-12-S4.xls-FC_summary-Gene_Symbol
Caption: levels of the correlated probe sets between T0-T1 for the control subjects, we found **4**  Additional file 4Comparison of expression data between GWI cases and controls for the genes correlated with NK cell numbers. Averaged gene expression data and log ratios of the time series data for GWI cases and controls for the 141 probe sets correlated to NK subset cell numbers  Click here for file
Genes (98): TPST2, TKTL1, TRD, MCTP2, GNLY, PRF1, B3GAT1, S1PR5, PRSS23, CHST12, MYC, KIR3DL2, PALLD, NR6A1, NCAM1, PYHIN1, B4GALT6, LATS2, ITGAE, CHST2, HEG1, FEZ1, KLRB1, PTGDS, SIGLEC7, YPEL1, NCALD, MLC1, SLAMF7, NCR3, KIR3DL1, HOXB3, RHOBTB3, GZMA, ARK2C, FCGR3B, ELOVL6, GNPTAB, B3GNT7, CD38, TFDP2, PDGFD, CLIC3, AQP3, NKG7, GZMB, OSBPL5, SPON2, TLE1, BNC2, AKR1C3, AGK, B4GALT1, TOX, PDE4A, FCRLB, CYRIB, PRKCQ, CCL4, STARD3NL, FOSL2, KLRD1, UAP1, KCTD10, FCGR3A, CD244, GSK3B, IGFBP7, CTBP2, KIR2DL1, TOP1MT, NCOA1, CX3CR1, RGS3, PTPN4, GFOD1, TRA, GALC, CD247, CACNA2D2, IGF2R, KLRF1, TSPOAP1, SH2D2A, POFUT4, CD160, FBLN5, SH2D1B, TBC1D31, TBX21, IL2RB, ADGRG1, GNG2, ZNF600, SLC1A7, PTGDR, ZBTB16, MATK

Column: 1755-8794-2-12-S5.xls-qPCR_data-Unnamed_1
Caption: time points were very similar in 9/11 genes used in the validation (additional file **5**)  Additional file 5Comparison of fold changes in time series data determined by qPCR or gene expression signals for GWI cases and controls. A graphic representation of these data appears in additional file 6. na – data not available because of technical difficulties  Click here for file
Genes (11): PTGDR, KLRD1, GZMB, PIK3CA, KLRK1, PRF1, MYC, ZBTB16, KLRC4, FASLG, NCAM1
